Paper: PMC9902130
Gene lists read by software from the paper's tables and supplementary files (Rummagene). Names were converted to human gene symbols, whatever the organism studied; row order is not kept.

Column: JO2023-2736932.nxml--Gene
Caption: identified as associated with the OS and contributed to the risk signature (Figure 1(d)) (**Table 1**)  Six CR-related prognostic genes significantly associated with OS in breast cancer patientsCoefARID5AASCL1IKZF3KDM4BPRDM11TFF1
Genes (6): KDM4B, PRDM11, ARID5A, TFF1, ASCL1, IKZF3
